Gene lists read by software from the paper's tables and supplementary files (Rummagene). Names were converted to human gene symbols, whatever the organism studied; row order is not kept.

Genes (414): STING1, HM13, FNDC3A, PI4KB, FSTL3, GCN1, CPEB2, SIRT2, SLC35F3, CCDC85C, TEAD1, NFRKB, ADGRF1, MAN1A1, XRRA1, VPS13D, TENT2, LTBP1, PFKM, XPA, ACAD9, MBNL3, DMXL1, PRR5, GRB10, WDFY3, GOLGA2, CCDC50, ATG5, AFTPH, MBTD1, ARRDC3, ZNF335, EZH2, SMUG1, ABCA10, MANBA, SCN8A, TCOF1, MAGI1, ACAD8, PNKP, CYB5R5, MYSM1, ZNF462, TUT7, LRRFIP2, IQCB1, ZNG1A, TMC7, LAMA2, SPTAN1, VPS26A, SLC25A14, TAF1D, METTL6, RALGPS2, ZNF814, ABI3BP, RNF13, CCNL1, SLC35D4, NPHP4, POLA1, WDR11, MAPKAPK3, NEDD1, CRYZL1, ARIH2, RICTOR, ITGB1BP1, NUP153, SPINK13, SMC4, DOCK4, NGLY1, MAX, ILK, GZF1, RUFY3, RANBP3, SAFB2, COX5A, DNMT1, POLG2, CCT8, ZMYM1, CES4A, IGHMBP2, MTMR1, AREL1, ANKAR, PEX5L, FAM13A, MCPH1, TTC28, SCARA5, MAP4K4, SYNE2, DPAGT1, SIGIRR, PPARD, MFSD12, FMNL3, KIF1C, TSPAN4, POLB, LBHD1, HIP1R, ADGRE5, MBNL1, SLCO1B3-SLCO1B7, ADAM15, SGF29, AKAP11, DGKA, MYL6, CEP164, RSPH3, C1orf52, IL11, NSD2, MINDY2, BDNF, TMEM116, CDK5RAP1, SEC13, PGGT1B, ERCC2, MICAL3, CCNY, LAMTOR3, MRPS25, TMBIM6, COA8, ESRRA, DNAI4, FAM219B, RCE1, OXR1, MFF, GREB1L, PRDM8, RAD18, ARFGAP2, TRAK2, CD55, GRK4, HERC4, UVSSA, NAP1L1, XPO1, PREPL, GAS2L1, STAU2, MCTP1, BEST1, AZIN2, METTL5, BBS4, CHD1, TMEM219, EIF4A2, PPP4R3A, THAP6, SLC25A36, FANCI, RDH11, TUFT1, TSC22D2, EPB41L1, SLC12A9, RIC1, SERINC3, HGSNAT, ENDOV, GSTA4, HNRNPDL, SCYL3, GRB7, CAMK2B, ANKRD12, TCP11L2, DIP2B, COL13A1, MYO1B, ASCC2, SPAG16, TM9SF4, MAP4K3, GLRX3, L3MBTL4, RAB3GAP1, AACS, ANKRD36, NAPG, LIMCH1, PLXNA3, MPRIP, PRPSAP2, CANT1, WDR49, FKBP7, KIF13A, ARHGAP18, RAD50, KANSL1, GPR155, RIBC1, TAF4B, CDC42BPB, USP30, KIAA1671, TCTN1, TAPT1, FCGRT, CD44, CENPE, OSBPL1A, FRYL, MIIP, ST3GAL6, SPOPL, ADGRG1, L3MBTL3, XRCC3, SNX14, SLC26A11, PEX14, STK25, KMT2E, NEK1, LRATD1, ADGRG6, MED21, EVA1A, UMAD1, TPRA1, ZDHHC20, FEZ2, ATP2B1, HMGCS1, COQ8A, RAB22A, SLC1A3, EFCAB13, PAPOLG, MAN2B1, STX1A, MAP3K6, NPDC1, FBXL5, PLPP1, ZSCAN31, FASTK, CSNK1G3, PLD3, INCENP, GOLIM4, TXK, SCRIB, TMEM260, KIAA0232, PDE4DIP, EIPR1, BPTF, PBRM1, CBLB, HERC2, ZNF213, IDS, DNM2, PCSK7, ADARB1, OBI1, ZNF618, DNAH5, USP54, ZGRF1, ACTN4, SLC22A23, CNTNAP3B, GLI4, SMOX, ADNP, APBB2, ZNF587B, ARHGAP32, GALC, TNIP1, HBP1, MRPL52, ARAP3, NDUFV2, ACVR2A, ERMP1, ANKS3, PIEZO1, MORF4L2, ZCCHC8, ICE2, CNOT8, USP25, MAP2K7, CABIN1, ASNS, KCTD21, SNF8, ARL4A, SRSF3, ABRAXAS2, DMKN, CDC25C, POP4, PROSER1, METTL8, PLA2G6, NAGK, HEATR5A, TMX3, PICALM, GAPVD1, TRA2A, PPARGC1B, RPUSD1, TLK2, LAMP2, NME6, ZNF101, ZXDC, AFMID, TJP1, SQSTM1, SWAP70, LRRFIP1, DOCK6, TNRC6A, VEGFA, NOL8, DENND10, RAD17, OGFOD3, HCFC2, RAPH1, C4orf36, MICAL1, RNF34, PRPF40B, MLX, NEDD4, SYCE2, CLSTN1, IRF1, ADCY6, HSD17B14, PER2, NF2, GLT8D1, RASEF, ZMYM5, EIF4G3, CDC45, MLH3, UBE2G1, MUTYH, C21orf58, CMTR1, GTF2E2, CDC50A, ABI1, ZNF92, TRDMT1, BCAR1, TM7SF2, SLC9B2, BANP, ATXN1, ZNF44, ZNG1E, SUGP2, NFYC, HYCC1, CLK2, ZMYND8, FLNB, FCHO2, TRIM16, TPM1, SPIRE1, ZNF207, GTF2H2C, PEX7, NBN, MRI1, PLSCR4, CLCN1, RTTN, JAK1, OSBPL3, SLC25A45, PGAP1, SPEN, SLC35D2, ZSCAN32, MAGOH, COG5, PPIA, ARHGEF2, ACCS, CAST, PTK2, ASH2L, PPM1N, GUSB
Column: LSA-2018-00157_TableS7.xlsx-Table_S7_RNAseq_diff_spliced-Unnamed_1

Genes (416): ACTN4, UVSSA, HNRNPDL, RCE1, ASH2L, CAST, BDNF, ABI3BP, FBXL5, ZGRF1, MBTD1, HCFC2, ZNF101, CLK2, SNF8, DPAGT1, FNDC3A, DGKA, RUFY3, XPA, TXK, ZNF213, ZNG1E, ADARB1, USP30, CDC25C, NME6, ANKRD12, LAMTOR3, PPARGC1B, FMNL3, SHPK, NEDD4, CD44, KIAA0232, CLSTN1, MAP4K4, FASTK, MBNL3, PFKM, TM7SF2, ABRAXAS2, PLXNA3, MIIP, MICAL1, OXR1, PREPL, EFCAB13, PDE4DIP, CNTNAP3B, RAD50, EIPR1, HERC2, ZXDC, PCSK7, UBE2G1, DMKN, BEST1, CSNK1G3, TEAD1, INCENP, ADGRG6, STAU2, AREL1, SPAG16, TCTN1, HBP1, PRPF40B, TUFT1, RTTN, C2orf15, DENND10, TRA2A, SLC26A11, PTK2, TM9SF4, PI4KB, POLG2, TAF4B, SCN8A, MFF, GOLGA2, FAM13A, RAB22A, ACVR2A, CCT8, LRRFIP1, METTL5, MYO1B, PIEZO1, SLC12A9, MRI1, DNAI4, SLCO1B3, ATXN1, ZNF207, GTF2H2C, HIP1R, NF2, ASCC2, MLH3, DHRS11, SPINK13, DOCK6, CABIN1, ARHGEF2, SLC9B2, CCNY, MYL6, PPARD, ZMYND8, TMC7, MORF4L2, XRRA1, CD55, GZF1, CMTR1, MED21, CAMK2B, PEX5L, SWAP70, MLX, POP4, VEGFA, SLC22A23, TMEM260, POLB, SMUG1, SLC1A3, DNAH5, RAB3GAP1, EZH2, TNRC6A, GAPVD1, MYSM1, ANKAR, AFTPH, EVA1A, ZNF814, CYB5R5, ANKS3, FCHO2, ANKRD36, CHD1, COL13A1, PPP4R3A, ACAD9, PROSER1, RASEF, ZSCAN31, OBI1, GLT8D1, EIF4G3, GRK4, RSPH3, NGLY1, SLC35D4, USP25, TCP11L2, TSPAN4, ERCC2, FRYL, PAPOLG, MTMR1, TJP1, RDH11, ZMYM5, LTBP1, ENDOV, TSC22D2, ABCA10, CDC42BPB, PRDM8, RIC1, ADGRF1, ESRRA, CDC50A, C21orf58, TTC28, SGF29, AKAP11, MANBA, POLA1, TPRA1, L3MBTL4, PER2, CEP164, IRF1, ARAP3, RCC1L, CCNL1, FANCI, RNF13, CNOT8, FLNB, PICALM, KIAA1671, PLSCR4, VPS26A, ZNF462, PNKP, HERC4, XPO1, ZNF335, BANP, ARHGAP18, PLPP1, DNM2, MAPKAPK3, NEK1, PPIA, LIMCH1, GRB7, NAPG, WDR49, TCOF1, LRRFIP2, SYNE2, ZNF92, ARRDC3, MAGI1, ZCCHC8, WDFY3, FCGRT, COQ8A, L3MBTL3, TRAK2, NDUFV2, NFYC, SPTAN1, GPR155, MAP2K7, SPEN, TAF1D, KANSL1, TMEM116, SRSF3, SAFB2, MCPH1, MAP3K6, SNX14, NSD2, MINDY2, PEX14, RALGPS2, EIF4A2, VPS13D, STING1, MAN1A1, KIF1C, SQSTM1, ZNG1A, RIBC1, IQCB1, RPUSD1, FKBP7, ATP2B1, ABI1, COG5, CPEB2, CDC45, CCDC85C, MFSD12, PBRM1, IDS, TMEM219, ILK, GTF2E2, CBLB, ACCS, ITGB1BP1, ZMYM1, AFMID, KMT2E, ADCY6, SYCE2, SLC25A14, CDK5RAP1, METTL8, MCTP1, GAS2L1, CANT1, PEX7, NUP153, NEDD1, TBC1D3, SMC4, IL11, DOCK4, ICE2, RNF34, PGGT1B, HYCC1, APBB2, IGHMBP2, THAP6, CCDC50, TPM1, RAD18, MAGOH, NBN, SPOPL, ARIH2, SIGIRR, HMGCS1, RANBP3, CRYZL1, NAP1L1, MUTYH, NAGK, EPB41L1, ACAD8, GLI4, TMBIM6, LAMA2, SLC25A45, TUT7, TRDMT1, PRR5, SLC35D2, GRB10, TRIM16, HSD17B14, STX1A, FSTL3, CLCN1, PRPSAP2, COX5A, SMOX, ZNF587B, GREB1L, SIRT2, GALC, BAHCC1, MRPS25, ZNF618, TENT2, PLA2G6, XRCC3, ERMP1, TLK2, KIF13A, DIP2B, ZDHHC20, ASNS, SUGP2, PLD3, ARL4A, BBS4, SEC13, NFRKB, PPM1N, SCYL3, LRATD1, AACS, OSBPL1A, ARFGAP2, ARHGAP32, BCAR1, STK25, HGSNAT, CES4A, SPIRE1, NOL8, MAX, NPHP4, MPRIP, JAK1, KCTD21, RAPH1, MBNL1, ST3GAL6, DMXL1, GLRX3, ZSCAN32, WDR11, SCRIB, C1orf52, MICAL3, PGAP1, CENPE, HEATR5A, OGFOD3, SCARA5, FEZ2, ADGRG1, MRPL52, ZNF44, TMX3, SLC35F3, TNIP1, GOLIM4, NPDC1, ADNP, METTL6, SLC25A36, COA8, OSBPL3, C4orf36, TAPT1, DNMT1, GCN1, RICTOR, MAP4K3, GSTA4, SERINC3, ADAM15, HM13, MAN2B1, BPTF, GUSB, LAMP2, RAD17, USP54, FAM219B, ATG5
Column: LSA-2018-00157_TableS7.xlsx-Table_S7_RNAseq_diff_spliced-Unnamed_2

Genes (188): ATR, AP3M1, MYO15B, KNL1, KRT83, KRT37, IFFO1, DPY19L3, DMXL2, ZBTB33, LUC7L3, BUB1B-PAK6, DEPP1, EPRS1, TOP2B, INHBE, EHF, RND1, DLGAP5, THOC2, ALMS1, FBXO32, PIP5KL1, TMEM86A, BLTP1, TOP2A, SPARC, ABCB11, KIDINS220, TDRD7, ABCB7, WRN, USP9X, RAD51AP1, TNXB, DHRS9, ARC, CDKL4, ESRP1, POLR2B, EHHADH, ECT2, VPS13C, ALS2CL, JUN, NCAPG, SCAPER, VPREB3, LAT2, CSDE1, THUMPD1, BUB1B, DBT, KRT38, BMP2, CRYBB3, HKDC1, GOLGA8B, ITGA5, BMF, TOPBP1, S100A14, FXR1, HELLS, BLOC1S6, PLAAT2, RANBP2, SCARA5, PTK2B, PTHLH, PPP1R9A, PTPN13, TFRC, ECM1, ATF6B, TAF9B, THNSL1, BLM, MKI67, AKR1C1, CXCL2, PLK4, FERMT3, ATAD2, STRBP, RLIM, HRCT1, FNBP1L, GOLGA8A, BRCA1, AQP3, LMAN1, SLC30A9, CENPF, CPD, IL1A, VSIR, FGF21, CCDC171, KRT80, ZNF449, SBNO1, CSRNP1, CLIC3, ZNF684, UTP20, LCN2, ANLN, DHRS2, TJP3, EXO1, LARS1, CPA4, SPX, PCM1, ZC3H12A, KRT6B, PPAT, HAUS6, LCK, SF3B1, FBN1, WFDC3, EXPH5, ROBO4, RANBP6, IL6, TMEM59L, PRKDC, LURAP1L, MCM8, MYLK, TMEM168, PAK6, CFB, TNFAIP3, POF1B, CFAP97, CCP110, LRPPRC, RHOB, PHYHIP, C2, CLSPN, KIF15, YTHDC2, SKIC3, KRT81, SERPINB3, ZNF280C, ZNF283, DNAJC13, ATF3, MROH6, USP24, PI3, DBNL, MYEOV, WDHD1, GATA3, LAT, C1orf116, SLC7A2, SPEF2, PJA2, PLXNA2, CSF2, CITED2, KRT34, NTS, ADD3, FAM25A, CXCL3, ARTN, HLTF, ARHGAP23, SCNN1G, GJB3, SREK1, MMUT, INTS13, YES1, CYP1A1, ARHGAP11A, CREB5, IL24, KIF21A, RAB3GAP2
Column: LSA-2018-00157_TableS3.xlsx-Table_S3_RNAseq_diff_expressed-Unnamed_1

Genes (35): PHF5A, RAD50, ARHGEF2, PLA2G6, MBNL2, PTBP1, BBC3, BCL3, BUB1B, DDIT4, RAD17, YTHDC2, ZC3H12A, REC8, ATF6B, FBLN2, MDM2, PTK2B, MBNL3, TNFAIP3, MLH3, SF3A1, SNF8, BLM, GATA3, GAPDH, TOP2A, MBNL1, SF3B1, PER2, RAD51, SIRT2, RAD18, SEMA4D, ITGA5
Column: LSA-2018-00157_TableS9.xlsx-Table_S9_Primers_AON_siRNA-Primer_List

Genes (399): ZSCAN31, ARFGAP2, GUSB, RUFY3, RSPH3, PPP4R3A, HSD17B14, NBN, HERC4, BBS4, ZNF213, MED21, MLX, MCPH1, TNRC6A, COQ8A, MFF, GLI4, PLXNA3, NPDC1, SLC12A9, MAN1A1, SMUG1, SQSTM1, FEZ2, GAS2L1, HBP1, RIBC1, ACCS, MYL6, BCAR1, MAP3K6, LRRFIP2, PLA2G6, NFYC, ACAD9, CRYZL1, IRF1, NOL8, CCDC85C, XRRA1, RASEF, PI4KB, ZNF618, XRCC3, PEX7, DIP2B, ARIH2, PLSCR4, ANKS3, ERCC2, ZMYM5, PPIA, TEAD1, MORF4L2, WDFY3, TAF4B, OGFOD3, AKAP11, HCFC2, HEATR5A, TM9SF4, COL13A1, PCSK7, ENDOV, TRIM16, CEP164, USP25, MAP4K4, CNOT8, TPM1, ZGRF1, TXK, PDE4DIP, FCGRT, TCOF1, HNRNPDL, MAP2K7, ABCA10, C1orf52, CCDC50, SYNE2, PNKP, BPTF, FCHO2, VEGFA, TMX3, RDH11, NSD2, EIPR1, COA8, THAP6, EVA1A, SGF29, PEX14, MYO1B, STAU2, RNF13, DENND10, FNDC3A, ST3GAL6, PLPP1, USP54, DNM2, SLC35D4, NFRKB, GZF1, NDUFV2, NPHP4, GOLIM4, NAPG, MAGOH, CSNK1G3, MYSM1, KIF13A, DMXL1, SPEN, ARHGAP18, LIMCH1, IQCB1, ACAD8, GLT8D1, LBHD1, MANBA, CABIN1, MAN2B1, CMTR1, SLC9B2, XPO1, CDC45, PLD3, L3MBTL3, TNIP1, CAST, ADARB1, ADGRE5, TRAK2, EIF4G3, CHD1, C21orf58, SIRT2, MRPS25, RCE1, ADGRG6, GCN1, ZNF335, TSC22D2, ACVR2A, HYCC1, SCYL3, AACS, TLK2, OSBPL3, NGLY1, MCTP1, TMC7, LAMP2, STK25, DPAGT1, ZNF44, XPA, MINDY2, UVSSA, OSBPL1A, EIF4A2, ARHGAP32, NF2, ZNF101, GAPVD1, PBRM1, RAB3GAP1, DOCK4, SLC25A36, GPR155, SEC13, CANT1, ZNF587B, GREB1L, SYCE2, PRDM8, CCNL1, ARL4A, CPEB2, GOLGA2, HIP1R, EFCAB13, MUTYH, ILK, ARAP3, FANCI, AZIN2, PRR5, CAMK2B, SPAG16, KMT2E, ZNG1A, LRRFIP1, ZCCHC8, ASNS, NEDD4, CDK5RAP1, ATXN1, FAM219B, ADCY6, CCT8, PPARD, ARRDC3, OBI1, EZH2, ABI1, HGSNAT, GALC, APBB2, RANBP3, LAMTOR3, TMBIM6, NME6, CCNY, KCTD21, GSTA4, PREPL, ITGB1BP1, DOCK6, TSPAN4, C4orf36, ATP2B1, RAD17, NEDD1, CLK2, TRDMT1, GRB10, SLC35F3, ADGRG1, CES4A, IGHMBP2, SCARA5, METTL6, NAGK, STING1, PRPF40B, CDC50A, TMEM219, ABI3BP, PPM1N, FBXL5, TMEM260, ADNP, CLCN1, TJP1, CYB5R5, TUT7, FKBP7, BEST1, CD55, MICAL1, SPIRE1, ACTN4, FAM13A, RAD50, WDR11, CLSTN1, ABRAXAS2, SLC25A45, ZNF814, TTC28, SLC35D2, ANKAR, ICE2, MAGI1, CD44, PTK2, PGAP1, TENT2, METTL5, SPTAN1, CENPE, PPARGC1B, KIAA1671, SRSF3, PGGT1B, ASH2L, PROSER1, RAB22A, RPUSD1, MBTD1, MICAL3, SNX14, DGKA, ESRRA, POP4, NAP1L1, KIAA0232, RAPH1, GRB7, ZDHHC20, ADGRF1, DMKN, SLC1A3, RALGPS2, AFTPH, MBNL1, NUP153, ZNF207, PFKM, ATG5, NEK1, WDR49, LAMA2, GTF2H2C, RICTOR, TAPT1, ZMYM1, ASCC2, KANSL1, IDS, PEX5L, ADAM15, ZMYND8, GRK4, CNTNAP3B, ANKRD12, TPRA1, KIF1C, GLRX3, MRI1, SIGIRR, DNMT1, CDC42BPB, POLG2, UBE2G1, PAPOLG, ANKRD36, RNF34, MRPL52, TRA2A, PER2, MAP4K3, SCRIB, MTMR1, ZNF462, IL11, EPB41L1, SLC26A11, TMEM116, BDNF, TM7SF2, GTF2E2, MBNL3, STX1A, L3MBTL4, FSTL3, DNAI4, DNAH5, SLC22A23, ZNF92, RTTN, FRYL, ARHGEF2, FMNL3, SNF8, VPS13D, POLA1, MIIP, TCTN1, SMOX, SUGP2, PICALM, SERINC3, TUFT1, HM13, ZSCAN32, SPOPL, ERMP1, INCENP, CBLB, AREL1, RIC1, POLB, LTBP1, RAD18, SMC4, FLNB, SLC25A14, ZNG1E, CDC25C, USP30, SCN8A, ZXDC, AFMID, MLH3, SWAP70, PIEZO1, SPINK13, TCP11L2, SAFB2, LRATD1, METTL8, MFSD12, BANP
Column: LSA-2018-00157_TableS6.xlsx-Table_S6_DiffSpliced_GO-Input_ID

Genes (400): CSNK1G3, TUFT1, LRRFIP2, MCPH1, RICTOR, MANBA, MYO1B, TCOF1, GOLIM4, RDH11, NEDD4, SMC4, SLC1A3, ANKRD36, TM9SF4, SAFB2, SMOX, ADCY6, ZSCAN31, ACCS, ZNF462, DPAGT1, MBNL3, KIAA1671, ICE2, ZMYM1, ABI1, CCNY, TENT2, MCTP1, CCDC85C, USP54, CPEB2, ACTN4, IDS, CABIN1, TTC28, TMEM116, SPEN, IQCB1, RSPH3, SNF8, EFCAB13, TRAK2, COQ8A, EZH2, GAS2L1, ZNF44, UVSSA, GLRX3, TAPT1, TCTN1, EIPR1, CHD1, IRF1, FSTL3, ADGRG1, WDFY3, METTL8, SPINK13, METTL6, NEK1, MBNL1, ASNS, ZNF587B, CLK2, PTK2, NBN, MICAL1, RPUSD1, TNIP1, GRK4, GLT8D1, OBI1, TPRA1, CENPE, CAMK2B, ARFGAP2, INCENP, PCSK7, PRPF40B, CANT1, SRSF3, PEX7, ACVR2A, DENND10, ARHGAP18, ADGRE5, GZF1, SNX14, TSPAN4, APBB2, GTF2H2C, CAST, BANP, RNF13, TPM1, ZMYM5, KIF1C, ZNF101, RAD18, SCRIB, PPIA, FNDC3A, ARRDC3, CNOT8, OGFOD3, TRDMT1, RGS5, NFYC, FBXL5, ZNF92, CEP164, PI4KB, SEC13, DNM2, GAPVD1, POP4, XPO1, NOL8, FLNB, DNAH5, IL11, CES4A, GOLGA2, STX1A, ANKRD12, CD44, TNRC6A, AREL1, CDC42BPB, FCGRT, HSD17B14, ZNF618, ANKAR, CLCN1, GTF2E2, PLXNA3, PPARGC1B, COL13A1, ESRRA, TUT7, PPM1N, ASCC2, ARIH2, ABCA10, RAD50, DOCK6, ACAD8, TRIM16, TMEM260, ZNF814, ASH2L, PICALM, SLC25A14, COA8, CCT8, PER2, SLC35F3, NGLY1, HIP1R, DMKN, DNMT1, ZGRF1, AKAP11, MINDY2, FAM13A, FAM219B, DOCK4, DNAI4, NEDD1, EVA1A, TMEM219, ZMYND8, PLSCR4, STK25, FEZ2, RAPH1, GRB10, NDUFV2, ADNP, ADAM15, CYB5R5, ST3GAL6, TEAD1, ATXN1, PEX14, AACS, FKBP7, GUSB, ARHGAP32, FANCI, VEGFA, ILK, MORF4L2, PIEZO1, PBRM1, FCHO2, C1orf52, MYL6, RALGPS2, GSTA4, PPARD, SYNE2, ARL4A, GLI4, MICAL3, TSC22D2, ZCCHC8, ZNF335, KIAA0232, CRYZL1, TLK2, TRA2A, MAP2K7, LRRFIP1, KMT2E, EIF4G3, SLC22A23, MAGI1, ADGRF1, HBP1, PGGT1B, RIBC1, TCP11L2, CLSTN1, MAP3K6, AFTPH, CDC25C, LAMA2, MIIP, MAN1A1, PLA2G6, PFKM, NUP153, MYSM1, BBS4, MUTYH, CDC50A, HNRNPDL, PPP4R3A, MTMR1, MLH3, ATP2B1, SLC12A9, ADARB1, TMC7, L3MBTL3, SERINC3, AFMID, TJP1, GREB1L, ZSCAN32, RANBP3, ARHGEF2, HYCC1, HGSNAT, MFF, ZNG1A, ZXDC, MRPS25, MAGOH, HM13, FMNL3, CCDC50, XRRA1, DIP2B, C4orf36, CBLB, XRCC3, PNKP, ABRAXAS2, WDR49, EIF4A2, CMTR1, RAD17, ZNF207, PLD3, NPHP4, SIRT2, LAMP2, STAU2, TMBIM6, SCN8A, MAP4K3, POLG2, LRATD1, DMXL1, FRYL, MED21, SLC25A45, SLC25A36, BEST1, SPIRE1, ADGRG6, SLC9B2, ABI3BP, TMX3, PRR5, RASEF, MRI1, NAP1L1, USP30, SIGIRR, SCYL3, BCAR1, SUGP2, ZDHHC20, ZNG1E, SGF29, PAPOLG, L3MBTL4, PREPL, USP25, ATG5, BPTF, SWAP70, MFSD12, TXK, CCNL1, ARAP3, POLA1, SQSTM1, XPA, ERMP1, CDK5RAP1, SLC35D4, ACAD9, C21orf58, RNF34, KIF13A, CD55, MBTD1, GPR155, NPDC1, SPTAN1, NFRKB, TM7SF2, SPOPL, TAF4B, PRDM8, CNTNAP3B, SLC35D2, HERC4, PLPP1, SCARA5, ZNF213, GALC, RIC1, THAP6, OSBPL1A, NSD2, NF2, LIMCH1, ERCC2, LAMTOR3, SYCE2, LBHD1, MAN2B1, MRPL52, NME6, POLB, KANSL1, SMUG1, ITGB1BP1, VPS13D, STING1, GRB7, NAGK, DGKA, UBE2G1, LTBP1, CDC45, PGAP1, RUFY3, RAB3GAP1, NAPG, METTL5, ENDOV, EPB41L1, PDE4DIP, HEATR5A, WDR11, PEX5L, OSBPL3, RTTN, MAP4K4, ANKS3, AZIN2, BDNF, SPAG16, RAB22A, PROSER1, SLC26A11, MLX, IGHMBP2, GCN1, KCTD21, RCE1, HCFC2
Column: LSA-2018-00157_TableS6.xlsx-Table_S6_DiffSpliced_GO-Gene_Symbol

Genes (98): SBNO1, POF1B, DBT, EXO1, SKIC3, RLIM, EHF, VPS13C, LUC7L3, CFAP97, PRKDC, ATAD2, CCDC171, ALMS1, RAD51AP1, ADD3, CENPF, ARHGAP11A, RAB3GAP2, PLK4, DMXL2, THUMPD1, YTHDC2, THOC2, ZNF283, ZNF684, AP3M1, MMUT, DLGAP5, PCM1, PTPN13, ATR, BLOC1S6, EHHADH, CPD, TOPBP1, ZNF449, BRCA1, FXR1, PPAT, FNBP1L, ANLN, NCAPG, USP24, TDRD7, TFRC, PPP1R9A, SF3B1, HAUS6, BLM, YES1, LRPPRC, INTS13, GOLGA8A, DPY19L3, BLTP1, RANBP6, SCAPER, WRN, KIF21A, EPRS1, PJA2, TAF9B, USP9X, LARS1, UTP20, SLC30A9, LMAN1, POLR2B, TMEM168, KNL1, HLTF, CSDE1, GOLGA8B, CCP110, BUB1B, ZBTB33, AKR1C1, SLC7A2, KIF15, HELLS, RANBP2, SREK1, EXPH5, MCM8, TOP2B, SPEF2, THNSL1, MKI67, STRBP, ABCB7, CLSPN, ECT2, WDHD1, KIDINS220, DNAJC13, TOP2A, ZNF280C
Column: LSA-2018-00157_TableS5.xlsx-Table_S5_DownRegulated_GO-Input_ID

Genes (99): TAF9B, DNAJC13, SREK1, CLSPN, WDHD1, PRKDC, MMUT, DBT, RANBP6, HLTF, SLC30A9, DLGAP5, DPY19L3, SKIC3, ZNF449, PJA2, USP9X, RLIM, ZNF684, LUC7L3, EXPH5, EHHADH, YTHDC2, SLC7A2, EPRS1, SBNO1, CFAP97, BUB1B, PCM1, LMAN1, GOLGA8A, BLTP1, INTS13, SCAPER, LARS1, POF1B, THOC2, ADD3, BLOC1S6, PAK6, PTPN13, ARHGAP11A, BUB1B-PAK6, SF3B1, ZNF283, ECT2, TDRD7, CPD, THUMPD1, RAD51AP1, DMXL2, BRCA1, EXO1, ZBTB33, PPAT, POLR2B, KIDINS220, TOPBP1, ALMS1, WRN, FXR1, CCP110, MKI67, TFRC, ABCB7, HAUS6, KNL1, FNBP1L, AP3M1, HELLS, PPP1R9A, BLM, USP24, SPEF2, VPS13C, RANBP2, AKR1C1, RAB3GAP2, MCM8, TOP2B, NCAPG, ANLN, LRPPRC, KIF15, UTP20, TOP2A, EHF, YES1, ZNF280C, STRBP, TMEM168, CENPF, KIF21A, CSDE1, THNSL1, ATAD2, CCDC171, ATR, PLK4
Column: LSA-2018-00157_TableS5.xlsx-Table_S5_DownRegulated_GO-Gene_Symbol

Genes (84): VSIR, ABCB11, FBN1, CSRNP1, SCNN1G, HRCT1, GATA3, TJP3, ITGA5, LCN2, CYP1A1, RHOB, MROH6, PTK2B, KRT81, CITED2, KRT83, FAM25A, CLIC3, IL1A, C2, CFB, CXCL2, DBNL, FERMT3, LAT2, KRT34, ZC3H12A, NTS, IL6, KRT6B, AQP3, INHBE, BMF, KRT38, ATF3, SPX, HKDC1, DHRS2, CXCL3, LAT, ECM1, ROBO4, ALS2CL, MYEOV, GJB3, RND1, TMEM59L, CSF2, CRYBB3, IL24, VPREB3, ARC, BMP2, PI3, CREB5, KRT37, FGF21, S100A14, ARTN, LURAP1L, ESRP1, SPARC, CPA4, PLAAT2, SCARA5, PHYHIP, PTHLH, DHRS9, SERPINB3, TMEM86A, PLXNA2, JUN, LCK, FBXO32, TNFAIP3, DEPP1, WFDC3, PIP5KL1, IFFO1, KRT80, MYLK, CDKL4, C1orf116
Column: LSA-2018-00157_TableS4.xlsx-Table_S4_UpRegulated_GO-Input_ID

Genes (86): CDKL4, IL1A, KRT6B, ARTN, ABCB11, ATF6B, TMEM59L, INHBE, SPARC, ATF3, DHRS2, PIP5KL1, LAT, ITGA5, FERMT3, GJB3, C2, DEPP1, HKDC1, ARC, ALS2CL, GATA3, TJP3, CPA4, IL24, FBN1, TMEM86A, JUN, MROH6, KRT80, LCN2, CSF2, ECM1, TNFAIP3, SERPINB3, PHYHIP, KRT38, CSRNP1, FAM25A, IFFO1, MYEOV, ZC3H12A, BMF, VPREB3, SPX, AQP3, DBNL, CFB, DHRS9, CITED2, SCARA5, PLAAT2, PTHLH, KRT37, FBXO32, KRT81, NTS, KRT83, RND1, CYP1A1, MYLK, LURAP1L, KRT34, CXCL2, TNXB, CRYBB3, ROBO4, HRCT1, CXCL3, CREB5, PI3, PTK2B, CLIC3, IL6, PLXNA2, C1orf116, WFDC3, S100A14, RHOB, LAT2, ESRP1, SCNN1G, LCK, BMP2, VSIR, FGF21
Column: LSA-2018-00157_TableS4.xlsx-Table_S4_UpRegulated_GO-Gene_Symbol

Paper: PMC6238595
